Paper: PMC4318209
Source: Rummagene, which extracts columns of genes from supplementary tables. Genes are given as human symbols even where the study used another organism, and not in the table's order.

Column: 13148_2014_Article_35.pdf-3-Unnamed_0; 13148_2014_35_MOESM1_ESM.docx-1-Unnamed_0
Genes (5): GALR1, NTSR1, SLC5A8, AGTR1, ZMYND10
